Paper: PMC13688529
Gene lists read by software from the paper's tables and supplementary files (Rummagene). Names were converted to human gene symbols, whatever the organism studied; row order is not kept.

Column: v1.xml-1-lab-notebook_ID; ao6c06464_si_001.pdf-0-Lab-notebook_ID; ao6c06464_si_001.pdf-1-Lab_ID
Genes (11): FAU, RPS13, RPS15, RPS16, RPS18, RPS20, RPS25, RPS26, RPS27, RPS28, RPS29
